Paper: PMC6938365 (part 1 of 2)
Source: Rummagene, which extracts columns of genes from supplementary tables. Genes are given as human symbols even where the study used another organism, and not in the table's order.

Column: pone.0226733.s017.xlsx-Summary-Factor
Caption: number of factors known to control inflammation including IKZF1 and NfKB (S3 Fig and **S11 Table**)  Factor analyses for genes comprising the M-4 module in human Temporal Lobe Epilepsy.The Argument of Dsup, Uq, Ub, tail ratio (Uq/Ur), raw p, Benjamini-Hochberg corrected p, and final score are listed for all factors analyzed that were not triaged according to the criteria listed in Methods.(XLSX)  Click here for additional data file
Genes (45): BATF PRDM1 ATF2 MEF2A POLR3A TBL1XR1 BDP1 TFAP2A TFAP2C BCL11A IKZF1 STAT3 BRF1 FOS TCF3 SMC3 SPI1 STAT2 CEBPB BCLAF1 WRNIP1 SMARCC1 POLR3G NFIC PAX5 TCF12 EBF1 STAT5A MTA3 BRF2 RXRA MEF2C NFATC1 STAT1 FOXM1 RUNX3 BCL3 IRF4 SMARCA4 POLR2A JUN FOSL2 ZNF274 POU2F2 JUNB

Column: pone.0226733.s018.txt--Day1_Down_2SD
Caption: Reverse Transcription PCR (qRT-PCR) on five EZH2 target genes identified in the Factor analysis (**S12**)  Target genes of factors associated with down-regulated genes at d1 post SE.Genes with Chip values greater than the Argument of Dsup are listed below their cognate Factor.(TXT)  Click here for additional data file
Genes (204): NELL1 CTXN1 NEGR1 PCCA TNXB TRIL FMNL1 EVI2A ADCY8 PIP5K1B SNTG2 SMYD2 CADPS2 CRIM1 TNFRSF21 CYS1 FAT1 ANKRD27 BOC ROBO3 LRRC73 TMEM196 AKAP5 RWDD2A NPY5R KIF26B GALNT14 PLCXD2 GDF10 DCLK3 FRZB GRM2 PLPP3 ANKDD1A CLDN10 IL16 CAMKK1 CDH12 FXYD7 ADAM11 MLIP WIPF1 ITPR1 RREB1 CALML4 FAM124A AKAP7 CDH13 RGS10 CLMP KLHL5 ITIH3 ADRA1D SORL1 SLCO1C1 TMEM14A ARHGEF25 GPC3 EXPH5 RCN1 DOCK9 NPY1R KCNK4 WASF1 EPHA5 GSTA1 COL25A1 PKIB ALCAM CYP46A1 TMT1A CXCL12 RAP1GAP2 NBL1 NOG CDH11 SLC6A1 LINGO2 NRGN LIN7B ZFAND2B PAMR1 ADD3 GATM CCDC85C CDC42EP3 EFNB3 S1PR1 PLEKHB1 NR4A3 MAP2K6 ETV1 JPH1 TBC1D8B KIFC3 TUT1 PCDH19 MTHFD1L MPPED2 SPARCL1 APOE DPYD PWWP3B SFXN4 LMO7 CARTPT ICAM5 DEPTOR SHBG PTPRK PPP1R1B MOXD1 GJB6 PLCH2 CALB1 CPNE6 ABCD2 HSD17B11 MEOX2 COL19A1 NTM ANO3 CD302 GZMM TAFA1 SLC4A11 RAMP2 NEUROD1 NTNG1 CORO7 NMB SSTR2 SLC35F4 CDH8 SPATS2L PLK5 NRBP2 AGT FAM43A NTSR2 KCTD4 GABRD B3GALT5 MTMR12 NRSN2 KCNG2 NTF3 THRA SERTAD4 ARG1 GABRA5 KLHL14 PTGDS PLSCR1 ENOX2 GPR37 LRIG1 SLC15A2 FHDC1 ARSB NT5E SYNPR ALDOC ASPHD2 SLC4A4 CAMKV KLF3 SIDT1 CTH C1QL3 ATP1A2 HPCA PDE2A MB21D2 MTUS2 CRTAC1 ZBTB34 PKP2 RBP4 B3GAT2 MYCN AFAP1L1 CAMKK2 DBNDD2 NHLH1 EXTL1 GRM3 RLBP1 SLC2A13 SFXN5 DIPK1C EHBP1L1 DDT WNT4 MRO MATK LAMA2 CAMK2A SMPDL3A SCN4B PTPRD RAB26 CDC42EP4 CMTM5

Column: pone.0226733.s018.txt--EZH2
Genes (130): ICAM5 AFAP1L1 ADRA1D PKP2 MOXD1 PTGDS NEUROD1 LAMA2 ARHGEF25 KCNK4 FRZB DIPK1C ANKRD27 CLMP NPY1R LRIG1 SLC6A1 MATK SCN4B FMNL1 CYP46A1 COL25A1 NR4A3 C1QL3 PTPRD ASPHD2 NTM APOE CDH8 ADCY8 TRIL NTF3 RCN1 CAMK2A CPNE6 GABRD MTUS2 ARSB GALNT14 PTPRK PLK5 CRIM1 CDC42EP4 CADPS2 WNT4 SLC4A11 JPH1 SYNPR KLF3 RGS10 AGT NRGN CAMKV TNFRSF21 EPHA5 CDH11 FAT1 CALB1 CRTAC1 NOG CLDN10 WIPF1 SERTAD4 ADAM11 AKAP7 NELL1 GJB6 CDH12 GRM2 FAM43A MYCN EFNB3 MEOX2 B3GALT5 KIF26B CXCL12 TNXB RAP1GAP2 PDE2A SSTR2 ROBO3 CDC42EP3 GATM PKIB CCDC85C GABRA5 CDH13 PCDH19 SLC35F4 CYS1 GPR37 B3GAT2 RBP4 FHDC1 FXYD7 COL19A1 NEGR1 SIDT1 IL16 PPP1R1B SLC4A4 NT5E HPCA GRM3 MPPED2 PIP5K1B SNTG2 ITPR1 KLHL14 LINGO2 DBNDD2 EXTL1 GPC3 NRSN2 DOCK9 NTNG1 SORL1 PLCH2 BOC ANO3 EXPH5 RAMP2 FAM124A GDF10 ATP1A2 NPY5R CD302 PLPP3 NBL1 CMTM5

Column: pone.0226733.s018.txt--RAD21
Genes (101): NELL1 SPATS2L GABRA5 NTM KIF26B SYNPR NHLH1 B3GAT2 KLF3 RAP1GAP2 CCDC85C PLCXD2 CMTM5 KLHL14 MYCN NEGR1 CALML4 ADAM11 CORO7 CAMK2A FAM43A S1PR1 SFXN5 MTUS2 FMNL1 GDF10 SLC2A13 RREB1 NRSN2 MRO LRRC73 IL16 GRM3 DDT GPC3 MB21D2 EXTL1 FAT1 PTPRD DPYD FAM124A SHBG CRTAC1 SMYD2 CAMKK1 SCN4B APOE PKIB ADD3 MOXD1 ADCY8 CDH13 LMO7 ANO3 WIPF1 PAMR1 ARSB WNT4 COL19A1 DOCK9 MTHFD1L NT5E PIP5K1B PDE2A AKAP7 PLEKHB1 TNFRSF21 NOG TNXB LRIG1 MTMR12 BOC RCN1 PCCA KIFC3 NTF3 NBL1 PPP1R1B MAP2K6 DCLK3 ADRA1D CYS1 RLBP1 CDH12 CRIM1 LAMA2 SIDT1 CYP46A1 CDH11 DBNDD2 CLDN10 CLMP SORL1 THRA AFAP1L1 ITPR1 CXCL12 ALCAM GRM2 COL25A1 HSD17B11

Column: pone.0226733.s018.txt--SUZ12
Genes (46): RGS10 NELL1 SYNPR PCDH19 NRGN ARHGEF25 MATK SNTG2 SIDT1 NPY5R SSTR2 EHBP1L1 PLK5 MTUS2 NPY1R RCN1 KCNK4 CAMK2A CDH13 NTM NTF3 SLC4A11 RBP4 SPATS2L CRTAC1 CD302 KIF26B ROBO3 ANKRD27 PIP5K1B THRA CDH11 NT5E PLCH2 MEOX2 NEUROD1 NR4A3 FRZB B3GAT2 DIPK1C PTGDS SLC6A1 GJB6 CADPS2 ADCY8 FAM43A

Column: pone.0226733.s018.txt--CTBP2
Genes (78): DDT SFXN5 ALDOC PTPRD SLC4A11 SCN4B NTF3 NPY5R FRZB NEUROD1 MB21D2 KLHL14 FXYD7 SMYD2 NRGN B3GALT5 CORO7 CDH11 CRIM1 EPHA5 NHLH1 PLCXD2 FAT1 NBL1 NTM SORL1 NTNG1 ROBO3 COL19A1 ADCY8 PDE2A CYP46A1 CCDC85C MYCN TNFRSF21 LAMA2 CADPS2 COL25A1 NOG KIFC3 RAB26 SLC2A13 CALML4 PPP1R1B FAM43A PIP5K1B GRM3 MATK NELL1 WNT4 TMEM196 PAMR1 CYS1 DOCK9 LRIG1 CXCL12 C1QL3 PLEKHB1 SNTG2 LMO7 RREB1 NR4A3 PCCA RWDD2A MPPED2 THRA NMB SLC35F4 PLSCR1 EHBP1L1 CRTAC1 MTUS2 LIN7B FAM124A KIF26B RCN1 DEPTOR BOC

Column: pone.0226733.s018.txt--CTCF
Genes (84): TNXB THRA NOG CXCL12 PKIB WNT4 PLEKHB1 SCN4B CLDN10 NEGR1 NHLH1 KCNK4 CALML4 ITPR1 PDE2A CYP46A1 NT5E ANO3 RCN1 KLHL14 CDH11 RAP1GAP2 GRM2 ADCY8 NRSN2 S1PR1 MAP2K6 PLCXD2 KLF3 DOCK9 LRRC73 FMNL1 B3GAT2 SLC2A13 CRTAC1 MTUS2 CAMK2A PTPRD ADAM11 PAMR1 SYNPR MTHFD1L CMTM5 SPATS2L SFXN4 NTM APOE CYS1 KIFC3 MTMR12 FAM124A ARSB PIP5K1B FAT1 LRIG1 FAM43A RAB26 SMYD2 MRO CCDC85C RLBP1 TRIL GDF10 GPC3 DBNDD2 SIDT1 ZBTB34 RREB1 IL16 CRIM1 PPP1R1B CDH13 AKAP7 PCCA TNFRSF21 SFXN5 TUT1 HPCA SNTG2 ADRA1D RAMP2 SORL1 EXTL1 BOC

Column: pone.0226733.s018.txt--POU5F1
Genes (41): SYNPR CDH13 NR4A3 CDH12 FAT1 KIF26B PTPRD CDC42EP3 PCCA CXCL12 KLHL14 CORO7 MPPED2 GPC3 CRTAC1 B3GALT5 SNTG2 MAP2K6 NTM KLF3 SMYD2 CADPS2 KLHL5 DEPTOR FAM124A ANO3 RAP1GAP2 WASF1 LRIG1 RCN1 NEGR1 PIP5K1B DOCK9 MTUS2 TUT1 SFXN5 GRM3 PLPP3 SLC2A13 AKAP7 GABRA5

Column: pone.0226733.s018.txt--NANOG
Genes (51): FAM124A SLC35F4 MYCN PTPRD B3GALT5 CDH12 LMO7 DEPTOR HPCA SMYD2 ENOX2 PKP2 MTHFD1L AKAP7 LINGO2 NTM NELL1 ARSB LRIG1 CDC42EP3 EPHA5 RAP1GAP2 B3GAT2 FAT1 CDH8 MTUS2 ANO3 FAM43A MAP2K6 PIP5K1B CDC42EP4 SLC4A4 KIF26B CCDC85C SYNPR MB21D2 GPC3 NTNG1 RCN1 DOCK9 CADPS2 PCCA CD302 TUT1 SLC2A13 PLPP3 TMEM14A CDH13 NEGR1 COL25A1 MPPED2

Column: pone.0226733.s018.txt--SMC3
Genes (120): CRTAC1 CYS1 DDT MB21D2 TNXB CDC42EP4 PDE2A AKAP7 CDH12 GPC3 NOG CCDC85C PTPRD KLHL14 S1PR1 NBL1 ITPR1 ANKRD27 LINGO2 CLMP CRIM1 ADCY8 LMO7 NRSN2 EXTL1 KLF3 FAM43A DBNDD2 FAT1 MTHFD1L NHLH1 ADD3 MTUS2 LAMA2 SLC4A4 CYP46A1 WNT4 NMB CAMKK1 GRM2 NTM PIP5K1B SORL1 BOC ADAM11 RLBP1 MRO NTNG1 SMYD2 EHBP1L1 CAMK2A RCN1 NEGR1 ABCD2 PAMR1 GABRA5 DEPTOR SLC2A13 CALML4 WIPF1 PLPP3 CLDN10 FAM124A B3GAT2 ANO3 WASF1 THRA CDH11 MAP2K6 SIDT1 CORO7 ARSB FMNL1 DCLK3 PKIB HSD17B11 CXCL12 SLC35F4 CDH8 GRM3 CDH13 KCNK4 SFXN5 GDF10 MLIP MTMR12 TMEM196 SPATS2L PPP1R1B COL19A1 NT5E PCDH19 COL25A1 AFAP1L1 SHBG KIFC3 RAB26 PLCXD2 TUT1 DPYD APOE ALCAM RAMP2 DOCK9 NELL1 FXYD7 PLEKHB1 SYNPR KIF26B LRRC73 TNFRSF21 ARHGEF25 IL16 LRIG1 RAP1GAP2 RREB1 MOXD1 CMTM5 PCCA SCN4B

Column: pone.0226733.s018.txt--GATA2
Genes (82): CDC42EP4 S1PR1 EPHA5 EHBP1L1 SPATS2L ARSB AFAP1L1 PAMR1 GRM3 NTM DEPTOR MPPED2 NEGR1 PKIB MB21D2 MAP2K6 CORO7 JPH1 TMT1A LMO7 ANO3 NELL1 RAP1GAP2 CLDN10 PCCA ADAM11 CRIM1 TUT1 SLCO1C1 FHDC1 PDE2A ITPR1 LINGO2 CADPS2 EXPH5 SIDT1 PLCXD2 TNFRSF21 NTNG1 DOCK9 EXTL1 KLHL14 SNTG2 PLPP3 SYNPR CDH12 CDH8 GABRA5 CRTAC1 ADD3 DPYD SLC35F4 CDC42EP3 LRIG1 ETV1 KIFC3 ADCY8 CDH13 MTUS2 COL25A1 GALNT14 FRZB DCLK3 PTPRD KIF26B FAM124A IL16 GPC3 AKAP5 PKP2 MTHFD1L ANKRD27 PTPRK TRIL FMNL1 WIPF1 RCN1 SFXN5 PLCH2 RREB1 PIP5K1B SLC2A13

Column: pone.0226733.s018.txt--ERRA
Genes (17): RAB26 THRA RREB1 CDC42EP4 SFXN5 SLC4A11 DBNDD2 KCNK4 AGT CPNE6 CORO7 CCDC85C KIFC3 PCCA NRSN2 SFXN4 SPATS2L

Column: pone.0226733.s018.txt--IKZF1
Genes (48): PKIB ASPHD2 DPYD SPARCL1 KCTD4 LRIG1 COL19A1 NR4A3 SIDT1 EVI2A S1PR1 PLSCR1 RGS10 ARSB WNT4 EHBP1L1 SPATS2L NT5E LAMA2 CLDN10 ADCY8 SMPDL3A MB21D2 KIF26B RCN1 IL16 CDC42EP3 PLPP3 PIP5K1B CLMP SORL1 ALCAM SSTR2 CDH13 CYS1 ABCD2 TNXB ADD3 NTNG1 MTHFD1L MOXD1 CDC42EP4 WIPF1 DBNDD2 ITPR1 SLC4A4 MTUS2 RREB1

Column: pone.0226733.s018.txt--ZNF217
Genes (54): EXPH5 MTHFD1L MPPED2 IL16 PLCXD2 PLPP3 MB21D2 SFXN5 WASF1 RAP1GAP2 B3GALT5 WIPF1 DOCK9 DEPTOR LINGO2 SNTG2 KLF3 CORO7 CDH12 CD302 SYNPR RREB1 MTUS2 DPYD MLIP NTNG1 NEGR1 PKIB NTSR2 SPARCL1 CDC42EP4 CRIM1 RGS10 ALCAM DBNDD2 CLMP SLC15A2 RAB26 PKP2 PTPRD LMO7 PLEKHB1 SIDT1 CADPS2 NT5E LRIG1 FXYD7 ITPR1 SPATS2L CCDC85C NELL1 PTPRK CRTAC1 ANO3

Column: pone.0226733.s020.txt--Day10_Down_2SD
Caption: Reverse Transcription PCR (qRT-PCR) on five EZH2 target genes identified in the Factor analysis (S12–**S14**)  Target genes of factors associated with down-regulated genes at d10 post SE.Genes with Chip values greater than the Argument of Dsup are listed below their cognate Factor.(TXT)  Click here for additional data file
Genes (195): SMPDL3A ALOXE3 SLC35F4 CDC42EP4 ICAM5 EXTL1 RREB1 RNF144B NHLH1 IQGAP2 FMNL1 ROBO3 ANKH ETV1 SYNPR NBL1 MAP2K6 CTXN1 ITPKA KLHL14 SYT17 PLCXD2 SDC2 CSAD TRAM1L1 FGFBP3 CSGALNACT2 CD302 AKAP5 SCRN3 PLPP3 ZDHHC22 ITGA11 ITGB4 OSBPL3 C1QL1 GRM2 EPHA5 CALY BCL6 TNXB IGSF11 FST TMT1A NTNG1 CALB1 DIPK1C CCDC85C IP6K2 LRRC73 LIN7B PLK5 TUT1 ARG1 KIFC3 CDKN1C NPY1R ZBTB34 ROGDI IL6R LRIG1 SLC6A1 GPC3 ZHX2 MRAP2 CALML4 LMO2 CDH13 SLCO1C1 RASD1 CRIM1 PWWP3B APLP1 PCDH19 RAPGEF5 FHDC1 IL16 SPARCL1 FAT1 ADRA1D SCN4B SLC66A2 CCDC134 CDH8 FNDC5 CDH11 ARHGEF25 PPL AJAP1 DEPTOR NR4A3 NMB TMEM14A PIP5K1B COL19A1 LRRTM1 PKP2 PLSCR1 B3GAT2 CYP46A1 SSTR2 GRB14 RASD2 ALDOC MEOX2 MYO6 GABRD XXYLT1 NOG B3GALT5 SLC22A3 ADAM11 GPR37 ST6GALNAC3 PKIB SIDT1 C1QL3 RAP1GAP2 MTUS2 EHD1 CLDN10 BTG2 RALYL SMPD2 ATP1A3 GDF10 EPDR1 TBC1D8B WNT4 FXYD7 WNT9A COL25A1 PTGDS RNF182 ARHGEF3 TAFA1 EFTUD2 PLEKHG3 SULT1A1 DOCK9 CALHM2 SORL1 SSTR1 BOC PSMD14 PHKB ADK DCLK3 AMIGO1 FAM43A DACT2 MRO ITPR1 DPYD SLC6A15 TSPYL2 CTH SLC4A4 LSS GJB6 SMARCD2 DDIT4 TNFAIP8 DBP CDC42EP3 PTPRD SMARCA2 EFNB3 ALKBH2 PLCH2 KCNG2 HPCA ADCY8 RAB26 ANKRD27 NRSN2 DAPK1 MSRB3 MTHFD1L NTF3 EXPH5 CRTAC1 TPD52L1 CDH12 GREM1 PPP1R1B GABRA5 HSD17B11 NCALD KCNK4 SNTG2 MAL2 CNIH2 TNFRSF21 SLC2A13

Column: pone.0226733.s020.txt--EZH2
Genes (130): DAPK1 ARHGEF3 ITGB4 GABRA5 GJB6 HPCA SMARCA2 ALOXE3 AMIGO1 DIPK1C ITGA11 SULT1A1 GABRD OSBPL3 CYP46A1 RASD1 GPC3 CCDC85C ADAM11 ADRA1D ADCY8 DACT2 NTF3 KCNK4 RNF182 NOG ATP1A3 FXYD7 CALB1 C1QL1 FHDC1 NBL1 PLPP3 LRRTM1 DOCK9 COL25A1 IGSF11 SLC35F4 ANKRD27 SCN4B ARHGEF25 CDKN1C SLC4A4 GREM1 WNT4 RNF144B FST CDH11 CLDN10 B3GALT5 CDH12 NTNG1 GRM2 ZHX2 RASD2 EHD1 CDC42EP3 FAM43A GPR37 IL16 ICAM5 PLEKHG3 PIP5K1B CD302 EFNB3 CDH8 CDC42EP4 SSTR2 SSTR1 PTGDS CDH13 ITPKA PLCH2 NRSN2 IL6R PPP1R1B TNFRSF21 CALY PSMD14 MTUS2 LRIG1 RAPGEF5 SYNPR FAT1 C1QL3 EXPH5 NR4A3 COL19A1 LMO2 EPDR1 PLK5 SYT17 SIDT1 EPHA5 CRTAC1 KLHL14 SNTG2 IQGAP2 RAP1GAP2 MAL2 EXTL1 PKIB ROBO3 B3GAT2 BCL6 NPY1R ITPR1 SLC6A1 RALYL TNXB PTPRD PCDH19 PKP2 NCALD WNT9A AJAP1 GDF10 ZDHHC22 CRIM1 FMNL1 MEOX2 BTG2 MSRB3 SORL1 DBP SLC66A2 SLC22A3 FNDC5 BOC PPL

Column: pone.0226733.s020.txt--RAD21
Genes (151): B3GALT5 CDH11 SYNPR TNFRSF21 IL16 ADAM11 NBL1 ADK CDKN1C NTF3 B3GAT2 CDH8 MYO6 NTNG1 KIFC3 TPD52L1 ANKRD27 RAB26 C1QL3 ALKBH2 DEPTOR SLC6A15 TUT1 GPC3 DCLK3 EXTL1 CDH13 TSPYL2 SCN4B OSBPL3 FST XXYLT1 ROBO3 KCNK4 CTH RAPGEF5 DAPK1 IL6R SYT17 COL25A1 NR4A3 RASD1 MSRB3 NOG PTPRD CALML4 NPY1R LMO2 MRO PPL ITGA11 CDC42EP4 COL19A1 PHKB PPP1R1B LSS DPYD MTUS2 HSD17B11 DOCK9 FXYD7 BOC LRRTM1 CSAD TNXB ADCY8 SLC6A1 NRSN2 GRB14 NHLH1 RAP1GAP2 EPDR1 PLCXD2 SLC4A4 CCDC134 GPR37 CYP46A1 FNDC5 CALY DACT2 SIDT1 CCDC85C GDF10 DDIT4 SULT1A1 ADRA1D CNIH2 RALYL SLC22A3 SLC66A2 APLP1 FAT1 FGFBP3 ST6GALNAC3 IQGAP2 SORL1 SMARCA2 TNFAIP8 ITPKA TRAM1L1 GABRA5 WNT9A PLPP3 IP6K2 LRIG1 PTGDS ARHGEF3 RREB1 NCALD PLEKHG3 ANKH SMARCD2 ZDHHC22 MAP2K6 ITGB4 CRTAC1 ATP1A3 CTXN1 AJAP1 CRIM1 ARHGEF25 NMB TAFA1 ITPR1 SLC2A13 MTHFD1L SLCO1C1 C1QL1 CLDN10 RASD2 AKAP5 SLC35F4 ETV1 PKIB BCL6 SNTG2 PIP5K1B ALOXE3 LRRC73 EHD1 ZHX2 WNT4 GRM2 FMNL1 CDH12 EFTUD2 KLHL14 IGSF11 FAM43A PCDH19 HPCA

Column: pone.0226733.s020.txt--SUZ12
Genes (46): PLK5 SSTR2 PLCH2 PIP5K1B PCDH19 CDH11 ADCY8 SLC6A1 KCNK4 MTUS2 C1QL1 GJB6 ITGB4 FAM43A PSMD14 PTGDS LMO2 SIDT1 ITGA11 ATP1A3 EPDR1 CALY SLC22A3 CD302 CSAD NTF3 SMARCA2 CRTAC1 ANKRD27 GREM1 DIPK1C DAPK1 SYNPR LRRTM1 ITPKA SLC66A2 ARHGEF25 ROBO3 MEOX2 XXYLT1 NR4A3 IGSF11 CDH13 B3GAT2 SNTG2 NPY1R

Column: pone.0226733.s020.txt--CTBP2
Genes (75): ROBO3 CRTAC1 C1QL3 KIFC3 SMARCD2 CDH11 FAT1 LIN7B SCN4B SCRN3 NMB B3GALT5 NHLH1 CYP46A1 SORL1 COL19A1 NBL1 SNTG2 MSRB3 TNFRSF21 TPD52L1 FAM43A PTPRD ALOXE3 PLEKHG3 RAB26 EPHA5 DEPTOR IP6K2 SSTR1 COL25A1 CCDC85C DOCK9 NR4A3 PPP1R1B NTF3 RNF144B XXYLT1 MTUS2 FXYD7 PIP5K1B NCALD WNT9A ZHX2 ALDOC FST GREM1 ANKH NTNG1 PLSCR1 WNT4 RREB1 SLC2A13 ADCY8 LRIG1 NOG IQGAP2 BOC ZDHHC22 IGSF11 ITPKA SLC35F4 ADK PLCXD2 AJAP1 PSMD14 RAPGEF5 CALML4 BCL6 KLHL14 DDIT4 FGFBP3 SMPD2 EPDR1 CRIM1

Column: pone.0226733.s020.txt--CTCF
Genes (77): IQGAP2 PTPRD MAP2K6 ADRA1D LMO2 DOCK9 PKIB ADAM11 HPCA IL16 GPC3 CALML4 RREB1 CDH13 FAM43A KLHL14 PIP5K1B GRM2 CNIH2 TPD52L1 GRB14 WNT4 KIFC3 SIDT1 MRO TNXB LRIG1 FNDC5 BOC RAB26 CCDC85C B3GAT2 ITGA11 FAT1 RALYL SMARCD2 TNFRSF21 FMNL1 SNTG2 EFTUD2 MTHFD1L OSBPL3 ZBTB34 ADCY8 KCNK4 AJAP1 NOG CDH11 SLC2A13 SYT17 CYP46A1 LRRC73 ITGB4 NRSN2 CRIM1 ST6GALNAC3 CDKN1C CRTAC1 NHLH1 SLC22A3 BCL6 SYNPR CSAD PLCXD2 ALKBH2 ITPR1 DAPK1 CLDN10 MTUS2 PPP1R1B ZHX2 EXTL1 RAP1GAP2 ANKH XXYLT1 TUT1 GDF10

Column: pone.0226733.s020.txt--SMC3
Genes (113): DEPTOR CDH8 DAPK1 CDH11 ANKH GDF10 NMB SLC66A2 CDH13 WNT4 TPD52L1 NRSN2 SYNPR ADAM11 NTNG1 CNIH2 ANKRD27 CCDC134 SLC2A13 ST6GALNAC3 PPP1R1B ITPR1 NOG CDC42EP4 PKIB PLCXD2 TNXB MSRB3 RREB1 CALML4 EPDR1 XXYLT1 COL19A1 IL16 SYT17 B3GAT2 FNDC5 SLC6A15 COL25A1 CCDC85C DPYD MTHFD1L WNT9A RALYL CALY ALKBH2 CDKN1C TUT1 ZHX2 CRTAC1 TSPYL2 LMO2 GRM2 IL6R FAT1 ALOXE3 KIFC3 GRB14 ITGA11 HSD17B11 PLPP3 NHLH1 EXTL1 PIP5K1B SLC35F4 KCNK4 KLHL14 CDH12 PTPRD SLC22A3 FAM43A LRIG1 ADK FGFBP3 DOCK9 ARHGEF3 MAP2K6 MRO FXYD7 TNFAIP8 CSAD SCN4B DCLK3 SLC4A4 ARHGEF25 CYP46A1 BCL6 FST ITGB4 LRRC73 FMNL1 IGSF11 EHD1 DDIT4 SORL1 OSBPL3 CLDN10 MTUS2 RAP1GAP2 RASD1 ADCY8 GPC3 APLP1 CRIM1 PCDH19 GABRA5 TNFRSF21 RAB26 IQGAP2 EFTUD2 NBL1 BOC SIDT1

Column: pone.0226733.s020.txt--NANOG
Genes (52): ARHGEF3 MAP2K6 SDC2 TMEM14A FAM43A PLPP3 CD302 SLC35F4 B3GAT2 RAP1GAP2 RALYL CNIH2 CDH13 PTPRD BTG2 XXYLT1 ZHX2 NCALD RNF144B PLEKHG3 SLC2A13 GPC3 EPHA5 CCDC85C PIP5K1B CDH8 MTUS2 CDC42EP3 COL25A1 FAT1 CDC42EP4 ADK ANKH SMARCD2 RAPGEF5 B3GALT5 LRIG1 DEPTOR NTNG1 MTHFD1L EFTUD2 TUT1 AJAP1 CDH12 DOCK9 SLC4A4 SYNPR ALKBH2 PKP2 IQGAP2 HPCA SMARCA2

Column: pone.0226733.s020.txt--ESR1
Genes (92): SMARCD2 PIP5K1B DOCK9 FAT1 ZHX2 SSTR2 CDC42EP3 SORL1 AJAP1 LRIG1 CLDN10 KLHL14 PTPRD EFNB3 CDC42EP4 KCNG2 ALOXE3 PPL B3GALT5 IGSF11 PLPP3 XXYLT1 ITGB4 CRIM1 SDC2 ST6GALNAC3 BCL6 DPYD ITPR1 ITPKA CALY RAB26 KIFC3 PCDH19 DDIT4 CCDC85C PKIB EFTUD2 RNF144B RALYL TMT1A OSBPL3 TNFAIP8 C1QL1 IQGAP2 FST MSRB3 RAPGEF5 IL6R PLCXD2 EPHA5 CSAD CDH13 MTHFD1L WNT9A PTGDS EXPH5 COL25A1 IL16 FGFBP3 RREB1 EHD1 FHDC1 MTUS2 PPP1R1B GRB14 ADK MAL2 PKP2 MYO6 NTNG1 DACT2 NBL1 SCN4B TNXB SYT17 NCALD ETV1 ARHGEF3 ROBO3 BOC LSS TPD52L1 ANKH RAP1GAP2 PLEKHG3 ZDHHC22 DEPTOR NR4A3 SIDT1 SULT1A1 NTF3

Column: pone.0226733.s020.txt--ZNF217
Genes (54): SIDT1 RAPGEF5 ADK LRIG1 GRB14 IL16 SMARCD2 MYO6 OSBPL3 CCDC85C TPD52L1 NTNG1 ARHGEF3 CRIM1 CDC42EP4 IL6R SYNPR PPL MAL2 TNFAIP8 SPARCL1 MTUS2 DAPK1 DOCK9 PLPP3 EXPH5 XXYLT1 EHD1 CD302 PKIB SNTG2 DEPTOR CSAD CRTAC1 B3GALT5 ALOXE3 ZHX2 CALHM2 RAP1GAP2 ITPR1 ANKH RAB26 PLCXD2 NCALD MTHFD1L PTPRD RREB1 PKP2 CDH12 DPYD SMARCA2 FXYD7 BCL6 RNF144B

Column: pone.0226733.s020.txt--POU5F1
Genes (29): DAPK1 DEPTOR ST6GALNAC3 ADK SYNPR PIP5K1B TUT1 B3GALT5 GABRA5 NR4A3 ALOXE3 CDH12 GPC3 FAT1 LRIG1 MAP2K6 SLC2A13 SMARCA2 EFTUD2 CRTAC1 PTPRD DOCK9 PLPP3 CDH13 CDC42EP3 MTUS2 AJAP1 RAP1GAP2 KLHL14

Column: pone.0226733.s013.xls-Summary-Factor
Caption: Factor analyses for genes down-regulated at 3d post SE.The Argument of Dsup, Uq, Ub, tail ratio (Uq/Ur), raw p, Benjamini-Hochberg corrected p, and final score are listed for all factors analyzed that were not triaged according to the criteria listed in Methods.(XLS)  Click here for additional data file
Genes (37): TCF7L2 CTCF ZZZ3 EZH2 STAT3 RAD21 SMC3 ZNF263 HDAC2 ESR1 CTBP2 ZNF274 FOXA2 MAFF BCL11A FOSL2 NELFE MAFK HNF4A SUZ12 FOXA1 IKZF1 GATA2 CEBPB NR3C1 JUN GATA3 ZNF217 BRF2 HDAC6 HNF4G POU5F1 CTCFL PRDM1 SUPT20H NANOG ARID3A
